Paper: PMC5907842
Source: Rummagene, which extracts columns of genes from supplementary tables. Genes are given as human symbols even where the study used another organism, and not in the table's order.

Column: table_s5_associatedwithfigure5c_figures10.xlsx-S4A_forFig5C_Fig6_136_nodes-Symbols_136_For_Fig5; table_s5_associatedwithfigure5c_figures10.xlsx-S4A_forFig5C_Fig6_136_nodes-Symbols; table_s5_associatedwithfigure5c_figures10.xlsx-S4A_forFig5C_Fig6_136_nodes-Symbols_1
Caption: Click here for additional data file
Genes (91): ABCC3, ABCC6, ABCD3, ACOT1, ACOT2, ACOX1, ADH1A, ADH4, ADH5, ALDH1A1, ALDH1B1, ALDH1L1, ALDH2, ALDH3A2, ALDH4A1, ALDH6A1, ALDH7A1, ALDH9A1, ASPG, BAAT, CALM1, CBR1, CBR3, CDC42, CES1, CYP1A2, CYP2E1, DKC1, EGFR, EIF2S1, EIF3D, EPHX1, EPHX2, EPS15L1, EPS8L2, FMO3, FMO4, FMO5, GAR1, GPX1, GPX3, GSS, GSTA3, GSTA4, GSTK1, GSTM1, GSTM3, GSTO1, GSTP1, GSTT1, GSTT2, HADHA, HPGD, LTA4H, LYN, MAOA, MAOB, MAPK1, MAPK3, NAT2, NHERF1, NHP2, NQO2, OAT, PAFAH1B2, PAFAH2, PLA2G6, PPP1CA, PPP1CC, PTGES3, SLC10A1, SLC22A1, SLC25A10, SLC25A12, SLC25A15, SLC25A5, SLC27A2, SLC27A5, SLC29A1, SLC35A3, SLC38A3, SLC4A1, SORBS1, SULT1B1, SULT2A1, TECR, UGT1A1, UGT1A5, UGT2A3, UGT3A1, UGT3A2

Column: table_s5_associatedwithfigure5c_figures10.xlsx-S4B_forFigS13_51_DCE_links-DNB_Node; table_s5_associatedwithfigure5c_figures10.xlsx-S4B_forFigS13_51_DCE_links-DNB_Node_1
Caption: Click here for additional data file
Genes (7): AFDN, DKC1, EIF3D, LTA4H, PLA2G6, PPP5C, SEPHS1

Column: table_s5_associatedwithfigure5c_figures10.xlsx-S4B_forFigS13_51_DCE_links-2nd_Node; table_s5_associatedwithfigure5c_figures10.xlsx-S4B_forFigS13_51_DCE_links-2nd_Node_1
Caption: Click here for additional data file
Genes (29): ALDH1A1, AOX1, CPNE1, CYP2E1, EIF5, EPHX1, GAR1, GNA11, GNA13, GNAI3, GNAS, GPX3, GSTA3, GSTM1, GSTM2, GSTM3, GSTO1, GSTT1, MAOA, MAOB, MAPK1, PAFAH1B1, PAFAH2, RRAS2, SORBS1, TXNRD1, UGT1A1, UGT1A9, UGT2A2

Column: table_s3_link_infomation.xlsx-DCE_groups-Node_A
Caption: Click here for additional data file
Genes (817): AACS, AADAT, AASS, ABAT, ABCC2, ACAA2, ACACA, ACACB, ACAD8, ACADL, ACADM, ACADS, ACADVL, ACAT1, ACAT2, ACLY, ACO1, ACO2, ACOT12, ACOT8, ACOX1, ACOX2, ACOX3, ACP1, ACP5, ACP6, ACSL1, ACSL4, ACSL5, ACSL6, ACSS2, ACSS3, ACTB, ACTC1, ACTN2, ACY3, ADA, ADD1, ADH1A, ADH4, ADH5, ADK, ADPGK, ADSL, ADSS1, ADSS2, AFMID, AGK, AGL, AGPAT2, AGPAT3, AGXT, AGXT2, AHCY, AHCYL1, AHCYL2, AK2, AK3, AK4, AKR1D1, AKT1S1, ALDH1A1, ALDH1A2, ALDH1B1, ALDH1L1, ALDH1L2, ALDH2, ALDH3A2, ALDH4A1, ALDH5A1, ALDH6A1, ALDH7A1, ALDH9A1, ALDOA, ALDOB, ALDOC, ALG2, ALG5, ALS2, ALYREF, AMACR, AMDHD1, AMT, ANK1, ANK2, ANK3, ANPEP, AOX1, AP2B1, APIP, APRT, ARAF, ARF6, ARG1, ARHGAP5, ARHGDIA, ARHGDIB, ARHGEF1, ARHGEF12, ARPC1A, ARPC1B, ARPC2, ARPC3, ARPC4, ARPC5, ARPC5L, ARRB1, ASAH1, ASL, ASS1, ATG7, ATIC, ATM, ATP4A, ATP5F1A, ATP5F1B, ATP5F1C, ATP5F1D, ATP5ME, ATP5MF, ATP5MG, ATP5PB, ATP5PD, ATP5PF, ATP5PO, ATP6V0A1, ATP6V0D1, ATP6V1A, ATP6V1B1, ATP6V1B2, ATP6V1E1, ATP6V1G1, ATP6V1H, ATRX, AUH, BAAT, BAX, BBOX1, BCKDHA, BCKDHB, BDH1, BDH2, BHMT, BLVRA, BLVRB, BPGM, C1QBP, C3, C8A, C8B, C8G, CAD, CALM1, CALM2, CALM3, CALR, CAP1, CASP3, CASP8, CBR1, CBR3, CBS, CBX1, CCDC22, CCT3, CCT5, CCT6A, CCT7, CD38, CDA, CDC42, CDC42BPB, CDH1, CDIPT, CDS2, CEPT1, CFI, CGN, CHDH, CHMP4B, CHST12, CLTA, CLTB, CLTC, CMPK1, CNDP2, COASY, COL1A1, COL1A2, COL4A1, COQ5, COQ6, COQ7, CP, CPNE1, CPNE2, CPOX, CPS1, CPT1A, CPT1B, CPT2, CR1L, CRK, CRKL, CS, CSAD, CSNK2A1, CSNK2A2, CSNK2B, CSTF1, CTBP1, CTH, CTNNA1, CTNNA2, CTNNA3, CTNND1, CTTN, CXCR3, CYCS, CYFIP1, CYFIP2, CYP17A1, CYP1A2, CYP27A1, CYP2E1, CYP51A1, CYP7A1, CYP7B1, CYP8B1, DAD1, DAG1, DAZAP1, DBT, DCN, DCXR, DDC, DDOST, DDX3X, DDX3Y, DERA, DGAT1, DGUOK, DHCR24, DHCR7, DHDH, DHFR, DHRS4, DKC1, DLAT, DLD, DLST, DMD, DMGDH, DNAJA1, DNAJA2, DNAJB12, DPYD, DPYS, DSC2, DUSP3, DYNC1H1, DYNC1I2, DYNC1LI1, DYNC1LI2, DYNLL1, EBP, ECHS1, EGFR, EHD1, EHHADH, EIF2B2, EIF2B3, EIF2B4, EIF2B5, EIF3A, EIF3B, EIF3C, EIF3D, EIF3E, EIF3F, EIF3G, EIF3H, EIF3I, EIF3J, EIF4A3, EIF4B, EIF4G1, EIF4G2, EIF4G3, EIF6, ENO1, ENO2, ENO3, ENPP1, ENTPD5, EPB41, EPHX1, EPHX2, EPN1, EPN3, EPS15, EPS15L1, ERBB4, ERO1B, ETF1, EWSR1, EZR, F11R, F2, FAH, FARP2, FASN, FBP1, FDPS, FLNB, FMO1, FMO2, FMO3, FMO4, FMO5, FN1, FTCD, FTH1, FUS, G6PC1, GAA, GABRA1, GALM, GALT, GAMT, GANAB, GAPDH, GAR1, GART, GATM, GBA1, GBE1, GCAT, GCDH, GCK, GCLC, GCLM, GCSH, GDA, GFPT1, GGT5, GLB1, GLDC, GLO1, GLS2, GLUD1, GLUL, GLYCTK, GMPS, GNA11, GNA13, GNAI2, GNAI3, GNAS, GNB1, GNB2, GNB3, GNE, GNG12, GNG5, GNMT, GNPDA1, GNPNAT1, GOT1, GOT2, GPAM, GPAT4, GRB2, GRHPR, GRIN2B, GSPT1, GSR, GSS, GSTA1, GSTA3, GSTA4, GSTK1, GSTM1, GSTM2, GSTM3, GSTM4, GSTM5, GSTO1, GSTP1, GSTT1, GSTT2, GSTZ1, GUSB, GYS1, GYS2, H6PD, HAAO, HADH, HADHA, HADHB, HAL, HAO1, HBS1L, HCCS, HCLS1, HDAC1, HGD, HGS, HIBADH, HK3, HMBS, HMGCL, HMGCS1, HMGCS2, HMOX2, HNF4A, HPD, HPRT1, HSD11B1, HSD17B12, HSD17B2, HSD17B4, HSD17B6, HSD17B7, HSD17B8, HSD3B1, HSD3B7, HSPA1B, HSPA1L, HSPA8, HSPB1, HSPG2, HSPH1, HTRA2, HYOU1, IDH3A, IDH3B, IDH3G, IDI1, IDO2, IGBP1, IKBKE, ILK, IMPDH2, INSR, IQGAP1, IRF3, ISG15, ITGA5, ITGB1, ITGB3, ITPA, ITPR1, ITPR2, ITPR3, IVD, JAK1, KHK, KIDINS220, KLKB1, KMO, KRAS, KYAT1, KYAT3, KYNU, LAMA4, LAMA5, LAMB1, LAMB2, LAMC1, LAP3, LCAT, LCLAT1, LDHA, LDHB, LDHD, LIFR, LIPA, LPCAT3, LSM2, LSS, LTA4H, LYN, MAOA, MAOB, MAP2K1, MAP2K2, MAP2K3, MAPK1, MAPK14, MAPK3, MAT1A, MAT2A, MAT2B, MAVS, MCAT, MCCC1, MCCC2, MCEE, MDH1, MDH2, ME1, MECP2, MECR, MGLL, MGST1, MLXIPL, MLYCD, MMUT, MPI, MPST, MRI1, MSI2, MSN, MTHFD1, MTHFD1L, MTOR, MVK, MYB, MYH10, MYH11, MYH14, MYH15, MYH9, MYL12B, MYL9, NAGS, NAMPT, NANS, NAT2, NEDD4, NFIA, NFS1, NIT2, NME1, NME3, NMNAT1, NNMT, NONO, NPLOC4, NSDHL, NSFL1C, NT5C, NT5C2, NT5C3A, NT5E, NUDT12, NUDT16, NUDT21, NUDT5, NUP93, NUP98, NXF1, OAT, OGDH, OPLAH, OTC, OXSM, P4HA1, PABPC1, PABPC4, PAFAH1B1, PAFAH1B2, PAFAH2, PAICS, PAIP1, PAK2, PAK3, PAPSS1, PAPSS2, PARD3, PARVA, PARVB, PCBD1, PCCA, PCCB, PCK1, PCK2, PCYT1A, PCYT2, PDHA1, PDHB, PDK1, PDXK, PF4, PFKFB1, PFKL, PFKM, PFN1, PGAM1, PGAM2, PGD, PGLS, PGM1, PGM2, PGM3, PGM5, PHKA2, PHKB, PHPT1, PI4KA, PIGQ, PIN1, PIPOX, PISD, PKLR, PKM, PLA2G12B, PLA2G6, PLCB1, PLD2, PLG, PLXNB2, PML, PMM2, PNP, PNPT1, POLR2B, PPAT, PPIA, PPID, PPIF, PPM1A, PPOX, PPP1CA, PPP1CB, PPP1CC, PPP1R12A, PPP2CA, PPP2CB, PPP2R1A, PPP2R1B, PPP2R2A, PPT1, PRDX6, PREB, PRKAA1, PRKAA2, PRKAB1, PRKACA, PRKACB, PRKAG1, PRKAR1A, PRKAR2A, PRKAR2B, PRMT5, PRODH, PRODH2, PRPS1, PRPS2, PSMD4, PTGES2, PTGES3, PTGIS, PTGS1, PTPN11, PTPN6, PTPRF, PXN, PYCR3, PYM1, QPRT, RAB4A, RAB5A, RAB5B, RAB5C, RAC1, RAC2, RACK1, RAE1, RAN, RANBP2, RAP1A, RAP1B, RBKS, RBM8A, RDH11, RDH16, RDX, RELA, RETSAT, RHOA, RHOG, RIGI, RILP, RPE, RPL12, RPN1, RPN2, RRAS, RRAS2, RUVBL1, RUVBL2, RYR2, S100A8, SAE1, SAP18, SARDH, SBDS, SCLY, SCP2, SDHA, SDHB, SDHC, SDHD, SDS, SEC13, SEC31A, SEC61A1, SEC61A2, SEC61B, SEPHS1, SEPHS2, SEPSECS, SERPINC1, SERPIND1, SERPINF2, SERPING1, SHC1, SHMT1, SHMT2, SKIC2, SLC25A4, SLC25A5, SLC27A5, SMC1A, SMC3, SMPD2, SMURF1, SNCA, SNF8, SNU13, SOAT2, SOD1, SORBS1, SORD, SPHK2, SPR, SRD5A1, SRM, SRRM1, SSR1, SSR3, SSR4, STAM, STAT1, STAT3, STAT5A, STAT5B, STS, STT3A, STT3B, SUCLA2, SUCLG1, SUCLG2, SUGT1, SULT1A1, SUMO2, SUOX, SUPT5H, SYVN1, TAPBP, TAT, TBL1XR1, TCIRG1, TCN1, TDO2, TECR, TFG, THBS1, TJP1, TKT, TM7SF2, TPD52, TPI1, TPM3, TPMT, TPR, TRAM1, TRIM25, TST, TUBA1A, TUBA1B, TUBA1C, TUBA4A, TUBA8, TUBAL3, TXNRD1, TXNRD2, UAP1, UAP1L1, UBA2, UBE2L3, UBE2M, UFD1, UGDH, UGP2, UGT1A1, UGT1A5, UGT1A9, UGT2A2, UGT2A3, UMPS, UPB1, UROC1, VCL, VDAC1, VDAC2, VDAC3, VKORC1, VTN, WARS1, XDH, XIAP, XPO1, ZMPSTE24, ZYX

Column: table_s3_link_infomation.xlsx-DCE_groups-Node_B
Caption: Click here for additional data file
Genes (905): AACS, AADAT, ABAT, ABLIM3, ACAA2, ACACA, ACACB, ACADL, ACADM, ACADS, ACADSB, ACAT1, ACAT2, ACIN1, ACLY, ACO1, ACO2, ACOT1, ACOT2, ACOT4, ACOT7, ACOT8, ACOX1, ACOX2, ACOX3, ACP1, ACP5, ACP6, ACSL1, ACSL4, ACSL5, ACSL6, ACSM1, ACSM3, ACSM5, ACSS2, ACSS3, ACTA2, ACTB, ACTN1, ACTN2, ACTN3, ACTN4, ACTR1A, ACTR1B, ACY1, ACY3, ACYP1, ADA, ADD1, ADH1A, ADH4, ADH5, ADI1, ADK, ADPGK, ADSL, ADSS1, ADSS2, AFDN, AFMID, AGFG1, AGFG2, AGK, AGL, AGMAT, AGPAT2, AGPAT3, AGXT, AHCY, AHCYL1, AHCYL2, AK3, AKR1D1, ALAD, ALDH1A1, ALDH1A2, ALDH1B1, ALDH1L1, ALDH1L2, ALDH2, ALDH3A2, ALDH4A1, ALDH6A1, ALDH7A1, ALDH9A1, ALDOA, ALDOB, ALDOC, ALG2, ALYREF, AMACR, AMDHD1, AMT, ANK2, ANPEP, AOX1, AP1B1, AP2A1, AP2A2, AP2B1, AP2M1, APRT, ARAF, ARF6, ARG1, ARHGDIA, ARHGDIB, ARHGEF1, ARHGEF12, ARIH1, ASAH1, ASL, ATG3, ATIC, ATP5F1C, ATP5MK, ATP5PB, ATP5PD, ATP6V0A1, ATP6V0D1, ATP6V1A, ATP6V1B2, ATP6V1H, ATRX, AUH, BAAT, BAG6, BAK1, BCAP31, BCKDHA, BCKDHB, BHMT, BLVRA, BLVRB, BPGM, BPNT1, C1QBP, C3, C4B, C6, C9, CAD, CALD1, CALM1, CALM2, CALM3, CAPZA2, CASK, CASP3, CASP6, CASP8, CAT, CAV1, CBR1, CBR3, CBS, CCT2, CCT3, CCT4, CCT5, CCT6A, CCT7, CCT8, CD36, CD38, CD47, CDA, CDC42, CDIPT, CDS2, CEPT1, CERS2, CFL2, CGN, CHCHD3, CHD4, CHKB, CHMP4B, CKAP4, CKB, CLTC, CMAS, CMPK1, CNDP2, COL1A1, COL1A2, COQ3, COQ5, COQ7, COX5A, COX5B, COX6A1, COX6B1, COX6C, COX7A2, COX7A2L, CPNE1, CPOX, CPS1, CPSF6, CPT1A, CPT1B, CPT2, CRIP2, CRK, CRKL, CRLS1, CS, CSNK2A1, CSNK2A2, CSTF1, CSTF2, CSTF3, CTH, CTNNA1, CTNNA2, CTNNA3, CTNNB1, CTNND1, CTSD, CTTN, CUL5, CXCR3, CYB5R3, CYC1, CYCS, CYP17A1, CYP1A2, CYP27A1, CYP2E1, CYP51A1, CYP7A1, CYP7B1, CYP8B1, DBT, DCTN2, DDC, DERA, DERL1, DERL2, DGAT1, DGUOK, DHCR24, DHCR7, DHDH, DHODH, DHRS4, DKC1, DLAT, DLD, DLST, DMD, DMGDH, DNAJA1, DNAJA2, DNAJB11, DNAJB12, DNAJC3, DNAJC7, DNM1L, DNM2, DPM1, DPYD, DPYS, DSG2, DYNC1H1, DYNC1I2, DYNC1LI1, DYNC1LI2, DYNLL1, DYNLL2, EBP, ECHS1, ECSIT, EEA1, EEF1A1, EEF1A2, EGFR, EHD3, EHHADH, EIF1, EIF2S1, EIF2S2, EIF4A1, EIF4A2, EIF4A3, EIF4E, EIF5, ENO1, ENO2, ENO3, ENPP1, ENTPD5, EPHX1, EPS15, ERBB4, ERP29, ETF1, ETNK2, EZR, F11R, F2, FADS2, FAHD1, FASN, FBP1, FBXO3, FDPS, FECH, FGA, FGB, FGG, FKBP1A, FLAD1, FLNB, FLOT1, FLOT2, FNTA, FTCD, G6PC1, GAA, GALE, GALK1, GALK2, GALT, GAPDH, GAR1, GART, GATM, GBA1, GBE1, GCAT, GCDH, GCK, GCLC, GCLM, GCSH, GDA, GFPT1, GGCX, GGH, GGT5, GLB1, GLDC, GLO1, GLS2, GLUD1, GLUL, GLYCTK, GMPPA, GMPPB, GMPS, GNAI2, GNAI3, GNB1, GNB2, GNB3, GNE, GNG12, GNG5, GNMT, GNPDA1, GOT1, GOT2, GPAM, GPAT4, GPD1, GPD1L, GPD2, GPHN, GPX1, GPX3, GPX4, GRB2, GRHPR, GRIN2B, GSPT1, GSR, GSS, GSTA1, GSTA3, GSTA4, GSTK1, GSTM1, GSTM2, GSTM3, GSTM4, GSTM5, GSTO1, GSTP1, GSTT1, GSTT2, GSTZ1, GUSB, GYS1, GYS2, H2AC21, H2AX, H6PD, HACD3, HADH, HADHA, HADHB, HAGH, HAL, HCLS1, HDAC1, HDAC2, HGD, HIBADH, HIBCH, HK3, HMGCL, HMGCS1, HMGCS2, HNMT, HNRNPA2B1, HNRNPD, HPD, HPRT1, HSD11B1, HSD17B10, HSD17B2, HSD17B4, HSD17B6, HSD17B7, HSD17B8, HSD3B1, HSD3B7, HSP90AA1, HSP90AB1, HSP90B1, HSPA1B, HSPA5, HSPA9, IDH1, IDH2, IDH3A, IDH3B, IDH3G, IDO2, IFNB1, IGBP1, IKBKE, ILK, IMMT, IMPA1, IMPDH2, INMT, INSR, IQGAP1, IQGAP2, IRAK2, IRF3, ITGA5, ITGB1, ITGB3, ITPA, ITPR1, ITPR2, ITPR3, IVD, JAK1, JUP, KHK, KMO, KNG1, KRAS, KTN1, KYAT1, KYAT3, KYNU, LACTB, LAMP1, LAMP2, LAP3, LCAT, LCLAT1, LDHA, LDHB, LDHD, LHPP, LIFR, LIPA, LIPE, LPL, LSM4, LSM7, LYN, LYPLA1, MAOA, MAOB, MAP2K1, MAP2K2, MAP2K3, MAPK1, MAPK14, MAPK3, MAT1A, MAT2A, MAT2B, MAVS, MCAT, MCCC1, MCCC2, MCEE, MDH1, MDH2, ME1, MECP2, MECR, MGLL, MGST1, MIF, MLYCD, MMS19, MMUT, MOGS, MPI, MPST, MRI1, MTAP, MTCH2, MTHFD1, MTHFD1L, MTOR, MYB, MYH10, MYH11, MYH14, MYH15, MYH9, MYL12B, MYL6, MYL6B, MYL9, NAA15, NAGS, NAMPT, NANS, NAPRT, NAT2, NDUFA10, NDUFA11, NDUFA12, NDUFA13, NDUFA2, NDUFA5, NDUFA6, NDUFA8, NDUFA9, NDUFB10, NDUFB11, NDUFB3, NDUFB4, NDUFB5, NDUFB6, NDUFB7, NDUFB8, NDUFB9, NDUFC2, NDUFS1, NDUFS2, NDUFS3, NDUFS4, NDUFS5, NDUFS7, NDUFS8, NDUFV1, NDUFV2, NHERF1, NHERF2, NHP2, NID1, NIF3L1, NIT2, NMD3, NME1, NME3, NMNAT1, NNMT, NOP56, NOP58, NPLOC4, NSF, NSFL1C, NT5C, NT5C2, NT5C3A, NT5E, NUDT16, NUDT2, NUDT5, NUP133, NUP205, NUP214, NUP98, NXF1, OAT, OGDH, OTC, P4HA1, P4HB, PABPC1, PABPC4, PAH, PAICS, PAIP1, PAK1IP1, PAK2, PAK3, PAPSS1, PAPSS2, PARD3, PCCA, PCCB, PCK1, PCK2, PCNA, PCYT1A, PDCD4, PDCD6IP, PDHA1, PDHB, PDIA4, PDIA6, PELO, PEMT, PFAS, PFKFB1, PFKL, PFKM, PFN1, PGAM1, PGAM2, PGD, PGK1, PGK2, PGLS, PGM1, PGM2, PGM3, PGP, PHB1, PHB2, PHKA2, PHKB, PHPT1, PI4KA, PIGQ, PIGR, PIPOX, PISD, PKLR, PKM, PLA2G12B, PLA2G15, PLA2G6, PLCB1, PLD2, PLG, PMM2, PMVK, PNN, PNP, PNPLA7, PNPO, PNPT1, POLR2B, PPA1, PPA2, PPAT, PPIA, PPP1CA, PPP1CB, PPP2CA, PPP2CB, PPP2R1A, PPP2R1B, PPP2R2A, PPP3CA, PPP5C, PRDX6, PRKAA1, PRKAA2, PRKAB1, PRKACA, PRKACB, PRKAG1, PRODH, PRODH2, PRPS1, PRPS2, PTGES2, PTGES3, PTGIS, PTGS1, PTPN11, PTPN12, PTPN6, PXN, PYCR3, PYGB, PYGL, PYGM, QDPR, QPRT, RAB5A, RAC1, RAC2, RAD23A, RAD23B, RAE1, RAI14, RANBP2, RANGAP1, RAP1A, RAP1B, RBKS, RBM8A, RDH11, RDH16, RDX, RELA, RETSAT, RGN, RHOA, RIGI, RILP, RMDN3, RPE, RPL8, RPS10, RPS27A, RPS7, RRAS, RRAS2, RUFY1, RUVBL1, RXRA, RYR2, SAMM50, SAR1A, SAR1B, SARDH, SBDS, SCLY, SCP2, SDHA, SDHB, SDHC, SDHD, SDS, SEC23A, SEC23B, SEC24A, SEC24B, SEC24C, SEC24D, SEC61A1, SEC61A2, SEC61B, SEC62, SEC63, SEPHS1, SEPHS2, SERBP1, SF3A1, SGPL1, SHC1, SHMT1, SHMT2, SIRT2, SKIC3, SKIC8, SLC1A2, SLC25A1, SLC25A11, SLC25A12, SLC25A13, SLC25A22, SLC25A3, SLC27A5, SLC2A2, SMARCC1, SMC1A, SMC3, SNRPB, SNRPC, SOAT2, SORBS1, SORD, SPHK2, SQSTM1, SRD5A1, SRR, SRRM1, SRSF1, SRSF2, SRSF3, SRSF4, SRSF5, SRSF6, SRSF7, STAM, STAT1, STAT3, STAT5A, STAT5B, STK3, STRAP, STS, SUCLA2, SUCLG1, SUCLG2, SULT2A1, SUOX, TALDO1, TAT, TBL2, TCIRG1, TCN1, TCP1, TDO2, TFAM, TJP1, TJP2, TJP3, TKT, TM7SF2, TOMM22, TOMM40, TPD52L2, TPM1, TPM2, TPM3, TPM4, TPMT, TPPP, TRIM28, TST, TUBA1A, TUBA1B, TUBA1C, TUBA4A, TUBA8, TUBAL3, TUBB, TUBB1, TUBB2A, TUBB2B, TUBB3, TUBB4B, TUBB6, TXNDC12, TXNDC5, TXNRD1, TXNRD2, TYMP, UAP1, UAP1L1, UBA1, UBE2D3, UGDH, UGP2, UGT1A1, UGT1A5, UGT1A9, UGT2A2, UGT2A3, UMPS, UPB1, UPF1, UQCR10, UQCRB, UQCRC1, UQCRC2, UQCRFS1, UQCRQ, URAD, UROC1, UROD, UTRN, VAPA, VAPB, VCL, VCP, VDAC1, VDAC2, VDAC3, VPS25, VPS36, WARS1, XDH, XIAP, XPO1, XYLB, YBX3, YWHAB, YWHAE, YWHAG, YWHAH, YWHAQ, YWHAZ

Column: table_s4_keggs.xlsx-EV3B_Fig4_involved_KEGG-Unnamed_1
Caption: Click here for additional data file
Genes (6): AFDN, DKC1, EIF3D, PLA2G6, PPP5C, SEPHS1
